Paper: PMC6961787
Gene lists read by software from the paper's tables and supplementary files (Rummagene). Names were converted to human gene symbols, whatever the organism studied; row order is not kept.

Column: 5925126.f1.xls-DEGs-metabolites_interactions-gene
Caption: The obtained DEG-metabolite interactions with P < 0.001  Click here for additional data file
Genes (83): APH1A ZSCAN26 ZNF324 EPS8L1 ITGA2B MICALL1 SPRR1A MAPK1IP1L PXK CLIP3 ZNF609 CDKN2D WDR97 ULK3 NECAP2 ITGA6 SPECC1 TP53I11 FPR2 CBFA2T3 PICK1 GRPEL1 DDX54 ARHGDIB MXRA7 ZDHHC14 RAB6A ATP5F1B SLC34A1 SRP72 DAPP1 ARFGEF1 KCNC2 NFKBIL1 DENND4B GPR141 SNAPC4 TMED8 LCN1 BRD8 HHAT BCR TPCN1 RAB17 CANX FTSJ1 TRAF3 DEF6 TICAM1 ZBTB16 CHP1 TRAF3IP3 CITED1 TRIOBP YWHAE SLC60A2 AGPAT2 TEX2 PTPN11 FEZ2 LDLR STAMBPL1 IL1RAP DNASE1 PARVB SLC25A39 TUBB2A CBX4 SLC12A2 ZHX2 CDYL2 ACER3 ZNF785 ACTA1 GNAI3 TMEM209 COQ5 EIPR1 MRPS6 BPNT2 TNKS2 TBC1D5 GYG1
